Paper: PMC5467039
Source: Rummagene, which extracts columns of genes from supplementary tables. Genes are given as human symbols even where the study used another organism, and not in the table's order.

Column: gix012_TableS1-10.xlsx-TableS6-Unnamed_11
Caption: Click here for additional data file
Genes (24): ANKRD17, ATRX, CBFB, CTSB, FBXL7, GOLGA4, GPATCH8, HNRNPC, IL6ST, KAT8, N4BP2L2, NSD3, NT5C2, OGA, PIP5K1A, RBM47, RERE, SERINC5, STAT3, TAOK3, TBC1D8, UTY, ZFR, ZNF609
